Paper: PMC10243915 (part 13 of 17)
Source: Rummagene, which extracts columns of genes from supplementary tables. Genes are given as human symbols even where the study used another organism, and not in the table's order.

Column: uxad037_suppl_supplementary_table_s1a.pdf-214-SPRED3
Caption: the pSS group compared with the control group, which are shown in Fig. 1A, **Supplementary Table S1**  Click here for additional data file
Genes (27): MARF1, SMARCE1, NPTX2, FBRS, CHRNG, CRTAP, ROPN1L, BANF1, ANO6, RBPMS2, P2RY12, FZD1, MAK16, PSMA2, CCDC51, UBQLN4, MDGA1, MMP23B, PSD2, CCDC146, CXCR1, OR8B3, RASSF4, GMFG, RNF4, TAF1D, LIMK2

Column: uxad037_suppl_supplementary_table_s1a.pdf-215-WDR77
Caption: the pSS group compared with the control group, which are shown in Fig. 1A, **Supplementary Table S1**  Click here for additional data file
Genes (21): CADPS, ETFDH, RSL1D1, TNP1, C10orf67, OR52N5, UBA1, YPEL4, SLC4A8, MFAP2, CYRIA, CD9, ZC3H18, COX5B, DDX56, SKIL, RELB, THSD7B, OR1Q1, AMBRA1, RCBTB2

Column: uxad037_suppl_supplementary_table_s1a.pdf-216-UTP15
Caption: the pSS group compared with the control group, which are shown in Fig. 1A, **Supplementary Table S1**  Click here for additional data file
Genes (23): RPRD1B, MMP15, ZNF527, TYW2, TRDMT1, PPP3CA, MIOS, RSPH10B, RIPOR2, MCU, IMMP1L, DNPEP, CARD9, TMEM167B, HAUS8, STX8, INPP5F, KIF3C, PRMT3, TBC1D21, HUWE1, RTF1, ULK3

Column: uxad037_suppl_supplementary_table_s1a.pdf-217-B3GNT5
Caption: the pSS group compared with the control group, which are shown in Fig. 1A, **Supplementary Table S1**  Click here for additional data file
Genes (29): HLA-DRB1, UBL5, YAE1, GSTCD, ADGRG5, DHX35, PDE8B, SMARCA4, TBATA, APEX2, CCL23, ACOT1, IMPG2, FHIT, HPDL, RNF32, USP36, ZDHHC2, AMIGO3, DEFB108B, SIGLEC14, BTBD9, NCBP2, COX7A2, CLDND2, SEMA4A, TGIF2LY, DCLRE1C, ACYP2

Column: uxad037_suppl_supplementary_table_s1a.pdf-218-LOC643032
Caption: the pSS group compared with the control group, which are shown in Fig. 1A, **Supplementary Table S1**  Click here for additional data file
Genes (29): PPARD, RAD54L, MGP, TSLIG1, TAS2R45, HINFP, IER3, TRNT1, ZWILCH, ADAMTS3, TM9SF1, FEM1B, GREM1, CTBS, PCDHB3, SLC8A3, TNIK, NRSN2, IFNGR2, GRINA, SFRP4, CORO1B, CHST11, RUFY3, PRPF40B, ZDBF2, CHSY3, SDR42E1, ITM2C

Column: uxad037_suppl_supplementary_table_s1a.pdf-219-IKZF1
Caption: the pSS group compared with the control group, which are shown in Fig. 1A, **Supplementary Table S1**  Click here for additional data file
Genes (22): SH3BP4, ZNF836, ADGRG3, AVP, TMEM150B, FGFR1OP2, TRIM23, PALD1, SLC6A4, LCMT2, CDH24, CYP1B1, KRTAP12-3, IL18R1, HERPUD1, AIRIM, ROR1, MAP6, COL8A1, OCSTAMP, GGA3, MTIF3

Column: uxad037_suppl_supplementary_table_s1a.pdf-220-ONECUT2
Caption: the pSS group compared with the control group, which are shown in Fig. 1A, **Supplementary Table S1**  Click here for additional data file
Genes (22): IGSF10, TBC1D3B, SLC25A16, LRRC70, EDF1, C2CD4B, MRPL14, RPL29, STIL, RHBDL2, IQSEC3, FBRS, ATP8B4, ZNF225, IFNA14, AIDA, SPINK14, ERAL1, OR4X2, CYP7B1, GNAO1, CHCT1

Column: uxad037_suppl_supplementary_table_s1a.pdf-221-SELENBP1
Caption: the pSS group compared with the control group, which are shown in Fig. 1A, **Supplementary Table S1**  Click here for additional data file
Genes (28): LTBP1, SMARCA2, IGFL2, CNPPD1, RABEP2, OR14C36, TRAT1, NLN, RAB8A, CTSC, OAZ1, ATP7A, IGFBP6, CACNB3, CFAP141, CDC6, TAX1BP3, MIER1, CDK3, SLITRK5, TRAF5, MAP4K1, EDRF1, KHDRBS2, H2BC17, RIMS4, RPP21, MMP9

Column: uxad037_suppl_supplementary_table_s1a.pdf-222-PRAMEF7
Caption: the pSS group compared with the control group, which are shown in Fig. 1A, **Supplementary Table S1**  Click here for additional data file
Genes (23): MBOAT7, INF2, TYRO3, LEAP2, NHLH1, KATNA1, THSD4, C20orf96, FBXO2, BAHCC1, TMEM184C, GLYCTK, NHS, SLCO4A1, FAM184A, PFN1, TDP1, TNFSF12, SWSAP1, COPS4, TAF4B, FGD5, STOX2

Column: uxad037_suppl_supplementary_table_s1a.pdf-223-C7orf50
Caption: the pSS group compared with the control group, which are shown in Fig. 1A, **Supplementary Table S1**  Click here for additional data file
Genes (28): BRWD3, USP30, IL38, CD99L2, TMPRSS11E, CFDP1, SLC11A1, HDGFL1, R3HDM2, PGK1, CST11, ZNF514, CFAP97, NECAP1, IL36G, CCDC88A, CHCHD6, TGS1, SNORC, PPP1R3C, GTPBP10, KIF20A, NDUFA3, PHC1, CACNA2D3, CLSTN3, ATP11C, CUL7

Column: uxad037_suppl_supplementary_table_s1a.pdf-224-CTNNA2
Caption: the pSS group compared with the control group, which are shown in Fig. 1A, **Supplementary Table S1**  Click here for additional data file
Genes (25): HAUS5, LOC100129098, TOR1AIP2, BRS3, COQ8B, RRP15, ACP5, ZNF789, KANSL2, NRAS, KIR3DL1, CD180, BDNF, MAGEA11, C6orf89, AK9, APOM, ITGA7, CEACAM4, ABHD10, NOAZFP, DACH2, SMR3B, MIA3, THUMPD2

Column: uxad037_suppl_supplementary_table_s1a.pdf-225-PRODH
Caption: the pSS group compared with the control group, which are shown in Fig. 1A, **Supplementary Table S1**  Click here for additional data file
Genes (28): ZNF268, DGAT2, TREML2, LTC4S, RNF26, FADS6, FASTK, MAMDC4, ACADSB, AP5Z1, NEMP1, MYL5, MTREX, INAVA, ERC1, BAMBI, RARS1, DOK5, OLFM3, PLEKHM2, KRT7, SLC22A16, PALB2, TSR2, DUSP12, PPIE, RARS2, MS4A8

Column: uxad037_suppl_supplementary_table_s1a.pdf-226-GABRE
Caption: the pSS group compared with the control group, which are shown in Fig. 1A, **Supplementary Table S1**  Click here for additional data file
Genes (32): RLIG1, RTEL1, PPAT, S100A6, DDHD2, CTBP2, TGDS, ZBED4, ZNF683, GPI, RNF215, PSG1, LPAR2, PTPN12, EPS15, TBL3, KEAP1, SAP30BP, OPRD1, IMMT, LHX1, CD63, MTDH, ABCA3, PNPLA6, ADAD1, RPS27, IL17RC, NIPSNAP2, PHF23, SNAP47, POU6F2

Column: uxad037_suppl_supplementary_table_s1a.pdf-227-PTP4A2
Caption: the pSS group compared with the control group, which are shown in Fig. 1A, **Supplementary Table S1**  Click here for additional data file
Genes (24): PPP1R35, DLGAP4, C22orf31, RGS16, YTHDF2, CEP350, RND2, PHF1, TSEN15, MS4A1, KRTAP7-1, COBL, RBSN, NCEH1, RTCB, PER1, CTRC, PUS7, COLEC10, ENOSF1, GAPDHS, SPON1, POC1A, UNG

Column: uxad037_suppl_supplementary_table_s1a.pdf-228-FLJ46230
Caption: the pSS group compared with the control group, which are shown in Fig. 1A, **Supplementary Table S1**  Click here for additional data file
Genes (24): SHROOM3, SPRY4, SLC6A7, OLFM2, SYCN, SMPD4, TRPT1, URI1, ECE1, NDUFC2, ARVCF, RUVBL2, SBF2, TMEM154, NASP, ZNF296, LGALS7, HSPA12A, GIMAP1, MDFI, PACSIN3, PMP22, IDE, BCL2L15

Column: uxad037_suppl_supplementary_table_s1a.pdf-229-CELSR1
Caption: the pSS group compared with the control group, which are shown in Fig. 1A, **Supplementary Table S1**  Click here for additional data file
Genes (21): LILRA2, IL3, MRPL55, ATP13A3, FMNL3, CHKB, PRR20E, IL18, BECN1, H4C9, DCAF8L2, TBX3, TRIOBP, ADORA3, RNASEH2A, CRIPT, ITGAV, ZNF618, TMED10, DDX41, ADAMDEC1

Column: uxad037_suppl_supplementary_table_s1a.pdf-230-C3orf30
Caption: the pSS group compared with the control group, which are shown in Fig. 1A, **Supplementary Table S1**  Click here for additional data file
Genes (24): ITPK1, NPAS4, ESR2, FGF5, KIF18A, C1orf50, ZNF280D, MAGEE1, DDX51, KNCN, CD48, MECOM, ZER1, SDK1, ZNF621, THAP12, ZNF396, OR8H3, AKIRIN2, GRID1, AKT1S1, CCDC77, TBC1D23, RIOK1

Column: uxad037_suppl_supplementary_table_s1a.pdf-231-LOC647166
Caption: the pSS group compared with the control group, which are shown in Fig. 1A, **Supplementary Table S1**  Click here for additional data file
Genes (27): SFXN3, KLB, CCNT2, WDR5, LSM7, SLC25A26, TAL1, GPATCH3, CSTF2, RASA1, SMIM12, SPRR1B, DUSP1, WFDC11, LMAN2L, LIPC, ZBBX, ATAD3B, ITPRID2, SRSF4, UQCC4, ZNF385C, KBTBD7, ZSCAN21, MICA, MAT2B, F13A1

Column: uxad037_suppl_supplementary_table_s1a.pdf-232-ZNF582
Caption: the pSS group compared with the control group, which are shown in Fig. 1A, **Supplementary Table S1**  Click here for additional data file
Genes (26): MOB3C, ANKRD39, LIMK1, PGM2, ZBTB10, TMEM267, AATF, HDAC11, ITPR1, RUMY2, IFT25, WBP1, NUDCD3, BOLA1, ABCB9, ALCAM, OR2Z1, PPP1CB, ANXA6, CASP14, IGFBP1, SLC8A1, CLDND1, POPDC2, ALDH3A2, LTB4R

Column: uxad037_suppl_supplementary_table_s1a.pdf-233-SNORA50
Caption: the pSS group compared with the control group, which are shown in Fig. 1A, **Supplementary Table S1**  Click here for additional data file
Genes (22): VIPAS39, EPPIN, PRAMEF10, FKBP1B, TMPRSS11A, MTCH1, KCTD14, PNPT1, HLA-DOB, PPP2R5E, ST3GAL2, PPP1R26, TRAK1, NUDT6, SOX8, CENPQ, SMPD3, IP6K3, DLL1, NPR2, OR2T29, ZBTB3

Column: uxad037_suppl_supplementary_table_s1a.pdf-234-SNORA8
Caption: the pSS group compared with the control group, which are shown in Fig. 1A, **Supplementary Table S1**  Click here for additional data file
Genes (27): RWDD2B, SNX10, HOXA5, JADE3, SMARCA5, ERBIN, PCDHGB7, CEACAM19, ASXL2, CLNK, DYNLL1, GXYLT1, ANKRD2, LITAF, ZIM2, PRAMEF22, FXYD7, PPP4R1, OR5AR1, G3BP1, ZNF263, ABCE1, SUCLG1, DHODH, CCDC28B, RASAL1, MTHFD2L

Column: uxad037_suppl_supplementary_table_s1a.pdf-235-LOC652344
Caption: the pSS group compared with the control group, which are shown in Fig. 1A, **Supplementary Table S1**  Click here for additional data file
Genes (29): TMBIM4, COX16, COPS6, PAXX, FBXW5, CFL2, ACAD11, EFCC1, ABCA9, KRTAP20-1, KIF19, ZNF260, NAGA, KIRREL1, EFNB1, PPP1R3D, ARPC2, CD300LD, ARRDC4, NFXL1, FCRL4, CRYBA2, ZNF706, P2RY8, ANKRD46, ABCD3, CCDC59, CFAP61, AGMO

Column: uxad037_suppl_supplementary_table_s1a.pdf-236-LOC654194
Caption: the pSS group compared with the control group, which are shown in Fig. 1A, **Supplementary Table S1**  Click here for additional data file
Genes (27): RAD52, ARHGAP18, ST6GALNAC2, OR13C2, PTCRA, TPT1, DENR, NAA50, ULK2, NLRP2, ETHE1, DNAI7, SULT1C2, ALKBH8, PPIG, ZNF513, NCBP1, CWC25, AARS2, HAND2, ATP6V0A2, TNF, LILRA5, AKR1C2, TMEM9B, ASH1L, ICAM5

Column: uxad037_suppl_supplementary_table_s1a.pdf-237-KIAA0514
Caption: the pSS group compared with the control group, which are shown in Fig. 1A, **Supplementary Table S1**  Click here for additional data file
Genes (23): TSGA10IP, PIP4K2C, OSGEPL1, HSD17B13, CDC73, IL32, ZNF672, CD40, MAGEB6, EPHB6, GTF2E1, LY6K, CHRNA10, NPFF, LETM2, CLK4, PEA15, CRABP2, SNX17, KCNA6, ABI3BP, WDR62, WBP4

Column: uxad037_suppl_supplementary_table_s1a.pdf-238-LOC645446
Caption: the pSS group compared with the control group, which are shown in Fig. 1A, **Supplementary Table S1**  Click here for additional data file
Genes (25): FYN, RIOX1, TRMT61A, RPL35, SNX12, MRPL33, RAET1G, IFT140, PUDP, RNASE3, ECHS1, RCC2, TTF2, LIN7B, MGAT4B, ID2, ZNF292, VGLL1, RGL2, CEP290, CD209, THEMIS, TM4SF19, CACNG4, TMEM185B

Column: uxad037_suppl_supplementary_table_s1a.pdf-239-TTC3
Caption: the pSS group compared with the control group, which are shown in Fig. 1A, **Supplementary Table S1**  Click here for additional data file
Genes (23): FMO5, CDKL2, PLGLB2, GPSM1, CYP4X1, KDM7A, RHOT1, BBS12, TASOR2, CTPS2, SEMA4G, CD1A, CPNE2, SCYL2, SERPINE2, SERP2, POU5F1, RANBP6, SYT9, ALDH16A1, GPR62, BCAT1, DDX23

Column: uxad037_suppl_supplementary_table_s1a.pdf-240-TAF9L
Caption: the pSS group compared with the control group, which are shown in Fig. 1A, **Supplementary Table S1**  Click here for additional data file
Genes (27): IQCE, RRAGB, ORC5, C2CD2, MEFV, MMP13, ST6GALNAC6, KIAA1671, CHCHD2, NFE2L2, MMP24, ZBTB40, ABCB7, ADI1, ACSBG1, FOXN4, TMEM100, IRF2BP1, TTC33, TKFC, ALKBH6, AIRE, GOT2, EGFL7, MLANA, GLO1, DDOST

Column: uxad037_suppl_supplementary_table_s1a.pdf-241-MTM
Caption: the pSS group compared with the control group, which are shown in Fig. 1A, **Supplementary Table S1**  Click here for additional data file
Genes (26): OR11H4, SPATA31A6, RAB28, PDS5B, ITGB1BP1, VAPB, COL6A2, DYRK1B, VMA22, RC3H1, PAEP, PIP4K2B, IKBIP, TPCN2, KCNH2, KIAA0513, ZNF566, TMTC2, NAPEPLD, USP15, ZMYND8, APIP, LIN7A, GUCA1B, PSME4, UBE2N

Column: uxad037_suppl_supplementary_table_s1a.pdf-242-KIAA0020
Caption: the pSS group compared with the control group, which are shown in Fig. 1A, **Supplementary Table S1**  Click here for additional data file
Genes (23): FAT3, MAGIX, MTCL1, SLITRK2, CEP152, DTD1, EEF1AKMT3, ALG10, OR8B2, PKDREJ, EPRS1, PCDHB8, ECT2, NRGN, SH3PXD2B, GUCY2C, IGFBP3, KLHL33, SNCA, NFX1, MMAA, MED20, TSC2

Column: uxad037_suppl_supplementary_table_s1a.pdf-243-LOC100132652
Caption: the pSS group compared with the control group, which are shown in Fig. 1A, **Supplementary Table S1**  Click here for additional data file
Genes (21): ZNF846, SLK, UBAC2, CFHR3, TTLL3, ARHGEF28, HSPA1B, OR52E5, STAT5A, ZBED2, COL12A1, LEMD1, NKRF, KCNN4, COMMD4, ROPN1B, PSENEN, LRP6, UBR2, TASOR, BEND4

Column: uxad037_suppl_supplementary_table_s1a.pdf-244-PLD2
Caption: the pSS group compared with the control group, which are shown in Fig. 1A, **Supplementary Table S1**  Click here for additional data file
Genes (24): KASH5, HARS1, OXER1, MRPL2, LIAS, FLI1, ACAT1, KRTAP22-1, CDK17, SCAMP3, ENDOD1, SEPTIN9, PLA2G2F, CDV3, SHLD2, EGFLAM, CIBAR1, CFHR5, AKR1C1, GNAI2, KLHDC8A, RNLS, EMC2, SYT16

Column: uxad037_suppl_supplementary_table_s1a.pdf-245-KIAA1245
Caption: the pSS group compared with the control group, which are shown in Fig. 1A, **Supplementary Table S1**  Click here for additional data file
Genes (26): LIG3, FAM184B, TAS1R3, SYNPR, ZNF425, ZNF562, SMIM43, RAB14, PDIA2, XPC, TIGD1, RTL6, DEPDC4, DDIT3, SLC29A3, KIR2DL5B, HCFC2, AMELX, RAB35, POSTN, ZBTB39, ITGB5, BACE2, CYB561A3, PTK6, TPR

Column: uxad037_suppl_supplementary_table_s1a.pdf-246-LOC644044
Caption: the pSS group compared with the control group, which are shown in Fig. 1A, **Supplementary Table S1**  Click here for additional data file
Genes (24): VPS54, FAM76B, ANXA13, SPAG9, BEST2, CYTIP, PARN, KRT75, TCHP, CCDC106, GPR174, ZNF439, ALAD, HJV, OR10AD1, RBM22, AEN, PDCD10, NPSR1, ENTPD7, CLEC7A, ABCB11, ZNF431, SLC67A2

Column: uxad037_suppl_supplementary_table_s1a.pdf-247-GOLPH3
Caption: the pSS group compared with the control group, which are shown in Fig. 1A, **Supplementary Table S1**  Click here for additional data file
Genes (26): UCKL1, FPGS, NDRG1, SLC26A1, FLVCR1, TBCE, AAMP, RNASE8, FOXH1, XPNPEP2, GDI2, RTL8A, SPATA17, ZNF248, CD5, KATNAL1, ACSL3, CSTF1, GLIPR1, CPA6, SCT, ELAVL2, SLC25A42, EXT2, ATP6AP2, HOXB4

Column: uxad037_suppl_supplementary_table_s1a.pdf-248-TRAPPC9
Caption: the pSS group compared with the control group, which are shown in Fig. 1A, **Supplementary Table S1**  Click here for additional data file
Genes (23): SPCS1, ZNF503, NFYC, SKAP2, PTBP2, EIF1B, HAL, PCDHGA5, FGFR3, MCM5, NKIRAS1, TIGD3, HID1, CIDEB, SBK1, C2CD4C, DIO1, ZNF154, SUPT5H, BPIFC, CDCA7L, OR1J1, PNMA1

Column: uxad037_suppl_supplementary_table_s1a.pdf-249-LOC653060
Caption: the pSS group compared with the control group, which are shown in Fig. 1A, **Supplementary Table S1**  Click here for additional data file
Genes (25): PSPN, PURA, TFDP3, LSR, ELMOD3, AP5S1, PUM1, SLC47A1, MROH6, TTC34, ART1, SLC25A47, SLC25A14, MAPRE1, ARID4B, HMGCS2, SPIRE1, CSNK1A1, JOSD2, SLC35B1, COL28A1, IL4, ADGRF1, FAM229B, SPEG

Column: uxad037_suppl_supplementary_table_s1a.pdf-250-TEX28
Caption: the pSS group compared with the control group, which are shown in Fig. 1A, **Supplementary Table S1**  Click here for additional data file
Genes (26): RAB27B, IFNW1, AGTR1, SNRPD2, TRAF3IP3, PABPC5, AICDA, MEGF6, CNGB3, WWC1, VARS2, NUP54, MYO1H, PLD5, TJAP1, VWA2, KIR2DS3, RBIS, EQTN, SLC22A7, PDGFD, TNRC6C, PLPP7, MAP3K8, NDUFS1, DPM1

Column: uxad037_suppl_supplementary_table_s1a.pdf-251-LOC100132774
Caption: the pSS group compared with the control group, which are shown in Fig. 1A, **Supplementary Table S1**  Click here for additional data file
Genes (30): BCCIP, FAM174B, GLT8D1, SLC5A11, FTH1, LRRC58, CXXC4, PHETA1, MRPL12, TMOD3, TES, ZNF829, SNX18, CLCA1, RNF25, CNTN3, H3C14, PDK2, CANT1, ACSF3, RDH14, H3C11, RIMKLA, MUC16, IQUB, SLC41A1, UBA5, CTSA, EAPP, ZSCAN32

Column: uxad037_suppl_supplementary_table_s1a.pdf-253-HNRPA2B1
Caption: the pSS group compared with the control group, which are shown in Fig. 1A, **Supplementary Table S1**  Click here for additional data file
Genes (22): COL15A1, KLHDC4, CFC1B, HFE, BAG6, ZFP2, ZNF594, POLDIP3, SLC25A20, KIR2DS2, MET, CDC42EP2, ZNF557, RBM12B, LRRC28, TMEM217, CSRP1, KLK14, RWDD2A, MLEC, VBP1, ABCC4

Column: uxad037_suppl_supplementary_table_s1a.pdf-254-LOC391075
Caption: the pSS group compared with the control group, which are shown in Fig. 1A, **Supplementary Table S1**  Click here for additional data file
Genes (24): TFEC, H1-5, SPANXN1, ZNF90, FBXO3, YBX3, ADD3, CLN6, PTPRJ, NDUFB2, OTX1, CFAP276, LENG8, TAC3, EEF1A1, IFT74, ACVR2A, XPNPEP1, DNALI1, ACTB, MCUB, CPAMD8, C9orf153, CDIPT

Column: uxad037_suppl_supplementary_table_s1a.pdf-256-LOC642044
Caption: the pSS group compared with the control group, which are shown in Fig. 1A, **Supplementary Table S1**  Click here for additional data file
Genes (24): DERL1, PPCS, MYO19, CDH15, CD69, NARS1, LRRC25, NBEA, CALU, AGO2, DENND1A, MANEAL, DKK3, TRIM73, PRIM1, PLCD4, MESP2, ZNF33B, RSU1, DTWD1, CCNE1, TTC29, HASPIN, TMEM47

Column: uxad037_suppl_supplementary_table_s1a.pdf-257-YEATS2
Caption: the pSS group compared with the control group, which are shown in Fig. 1A, **Supplementary Table S1**  Click here for additional data file
Genes (23): FCGR3B, SPACA1, TMX3, FOXS1, ZCCHC4, HPF1, ZSCAN26, GPR55, ING4, LMX1B, SEPSECS, SLC43A2, TXNDC9, DNM3, SNAP29, MTPN, DDX27, ADCY2, COX4I2, MYO1B, OR2T27, TYW1B, UGCG

Column: uxad037_suppl_supplementary_table_s1a.pdf-258-PTH2
Caption: the pSS group compared with the control group, which are shown in Fig. 1A, **Supplementary Table S1**  Click here for additional data file
Genes (27): NANOS3, GOLGA7, POMT1, FER, ATP6V0C, SFR1, MAP2K7, GDI1, ZNF570, EFR3B, BGLAP, KANK3, GRB2, TNPO2, RFWD3, RPS29, UTY, AHCY, SGMS2, ZFP1, PGA4, EVI2B, CRYBA4, LARP6, VSX2, PATZ1, TEX101

Column: uxad037_suppl_supplementary_table_s1a.pdf-259-RGPD6
Caption: the pSS group compared with the control group, which are shown in Fig. 1A, **Supplementary Table S1**  Click here for additional data file
Genes (25): CST2, RASGRP4, RAD51B, RAB27A, GET1, FER1L5, TLR4, HOXB1, ZNF277, SIN3B, PPP1R1A, TSPAN17, SLC30A5, MAPK8IP2, FARSA, OGN, SEMA3F, ARL11, DHRS11, OR13A1, HKDC1, WDR86, BBS10, KIF1A, EMILIN2

Column: uxad037_suppl_supplementary_table_s1a.pdf-260-LOC652515
Caption: the pSS group compared with the control group, which are shown in Fig. 1A, **Supplementary Table S1**  Click here for additional data file
Genes (25): TMEM182, PTGER2, IL13, TM4SF18, BRAP, ZNF28, GNL3L, ACAT2, BCAN, DSCAML1, ZYX, ELMOD2, PPP1R12A, OR5T1, CAPN7, PPP3CC, TTYH2, DNAJA4, RABGAP1, NIPA2, RBM26, DNAJC4, SH3GL2, TBC1D19, DEFB130A

Column: uxad037_suppl_supplementary_table_s1a.pdf-261-LOC729602
Caption: the pSS group compared with the control group, which are shown in Fig. 1A, **Supplementary Table S1**  Click here for additional data file
Genes (22): ABCA2, PCGF3, ARPC1A, GTF2A1, POLR3K, LRRC8C, HAUS7, UQCRFS1, C6orf163, SGK3, MAPK3, CCDC107, HBEGF, NXF1, C10orf71, GPT, VCX3B, GNAI1, NYAP2, CRTC1, IFNA7, TEAD4

Column: uxad037_suppl_supplementary_table_s1a.pdf-262-A2BP1
Caption: the pSS group compared with the control group, which are shown in Fig. 1A, **Supplementary Table S1**  Click here for additional data file
Genes (22): ASB8, MAB21L3, DACT3, FAM24B, USH1G, APLNR, KRT86, ALG2, COPE, POLR2C, SARNP, SHPK, CEND1, PROCR, SLC26A2, TRIO, CCNT1, S1PR2, AP2A1, IGFALS, UBE2L3, PDGFA

Column: uxad037_suppl_supplementary_table_s1a.pdf-263-KTN1
Caption: the pSS group compared with the control group, which are shown in Fig. 1A, **Supplementary Table S1**  Click here for additional data file
Genes (27): FADS3, RGS13, PARP1, CBLN4, KCNV2, CDKL3, MAP6D1, RBM17, STK32A, HHAT, NKX6-3, LTBR, PSMD12, TMEM134, PNLIPRP3, ENC1, CPS1, GIPC1, HIPK3, ZNF837, RAPGEF2, CDC42EP5, BEX1, POLR2K, RRAGD, YBX2, BYSL

Column: uxad037_suppl_supplementary_table_s1a.pdf-264-LOC340900
Caption: the pSS group compared with the control group, which are shown in Fig. 1A, **Supplementary Table S1**  Click here for additional data file
Genes (27): GSTP1, PXYLP1, SPTBN4, RAB30, MNX1, PCOLCE2, SEC61A2, CCDC124, GALNT17, BIK, IER3IP1, ZNF558, AGK, PLAGL2, DYNC1H1, RDM1, LIPI, RANBP3L, UBXN4, TRMT10B, NRN1, RCAN2, PPP1R11, SFI1, MRPL22, ZNF98, SDC2

Column: uxad037_suppl_supplementary_table_s1a.pdf-265-LOC650995
Caption: the pSS group compared with the control group, which are shown in Fig. 1A, **Supplementary Table S1**  Click here for additional data file
Genes (25): HINT3, HDAC10, TET3, REPS2, PRXL2C, ZNG1F, TMED5, PIGC, CXorf65, VN1R2, SOX12, CNBP, PUS1, DNAH1, OPA3, DHX38, RIC8B, CLCN6, DAG1, VAPA, FBN2, TYW1, CMTR2, CALCOCO1, RAVER1

Column: uxad037_suppl_supplementary_table_s1a.pdf-266-FAM159B
Caption: the pSS group compared with the control group, which are shown in Fig. 1A, **Supplementary Table S1**  Click here for additional data file
Genes (25): CCSAP, CA13, SH3RF1, NOC3L, SLC7A8, COL24A1, DMAC2, B3GAT1, CBX5, SRC, ANKK1, ZFYVE16, RBM18, SLC25A25, NLRP5, OR10J5, FAM117B, ZNF460, PAPOLA, CCM2, AARSD1, SERTAD3, DIAPH3, C19orf44, ZNF799

Column: uxad037_suppl_supplementary_table_s1a.pdf-267-LOC647225
Caption: the pSS group compared with the control group, which are shown in Fig. 1A, **Supplementary Table S1**  Click here for additional data file
Genes (24): NIT1, FNBP1L, C1orf53, PSMG4, EMC10, NDUFS4, ZNF597, CPSF3, ZDHHC24, PCDHB9, TRIM48, POLR3F, MGAT4A, MRPS28, KARS1, SLC17A3, NME1-NME2, HAMP, SCHIP1, PRKAG3, RFPL1, FRAT2, SIGLECL1, LRRC40

Column: uxad037_suppl_supplementary_table_s1a.pdf-268-MMP23A
Caption: the pSS group compared with the control group, which are shown in Fig. 1A, **Supplementary Table S1**  Click here for additional data file
Genes (23): RETREG1, BAAT, TSC22D2, PLGLB2, STAC3, TMEM45B, MSH5, H4C16, COQ3, PLEKHB2, ABCC6, HACD4, CPXM2, UBE3C, PCDH18, OSBPL2, CUEDC1, SUN1, SMN1, NTMT1, MTMR10, DRG2, ACAD8

Column: uxad037_suppl_supplementary_table_s1a.pdf-269-SMARCC2
Caption: the pSS group compared with the control group, which are shown in Fig. 1A, **Supplementary Table S1**  Click here for additional data file
Genes (27): NKX2-2, REV1, ALKBH1, NMRAL1, TMEM252, CTSB, TXN, SLC31A2, CCDC172, NANS, C12orf42, WDR72, NDUFA13, PDHB, DUX3, KRTAP24-1, ARGFX, NLRP12, SNX9, DAPK3, GGTA1, PAWR, ETFBKMT, FIGNL1, GNAL, ITIH2, TP63

Column: uxad037_suppl_supplementary_table_s1a.pdf-270-RAD17
Caption: the pSS group compared with the control group, which are shown in Fig. 1A, **Supplementary Table S1**  Click here for additional data file
Genes (27): HMGB2, GAK, CFAP298, RGPD2, RAP1GDS1, ATIC, CCP110, PGBD3, OR8K3, PRSS21, EDC3, NDUFB5, TMC3, ZFP37, CBX4, UBB, KCTD6, MRPS33, OR1N2, EVL, GLT1D1, SMC6, ORC6, NKAPL, NMB, TRUB1, UTP14A

Column: uxad037_suppl_supplementary_table_s1a.pdf-272-NAP1L5
Caption: the pSS group compared with the control group, which are shown in Fig. 1A, **Supplementary Table S1**  Click here for additional data file
Genes (24): PLXNA3, UCK2, RHPN1, CYP7A1, ICOSLG, ELL, C6orf141, BEND5, ANO3, NDUFS2, TRIM51, CEBPA, TROAP, ECD, MC1R, F9, CAMSAP1, CRYGC, DTYMK, MOB1B, FAIM2, B3GNT6, CEBPG, SEPTIN7

Column: uxad037_suppl_supplementary_table_s1a.pdf-273-LOC730820
Caption: the pSS group compared with the control group, which are shown in Fig. 1A, **Supplementary Table S1**  Click here for additional data file
Genes (23): B4GALT5, TRPS1, FMO4, SCNM1, KCNJ4, ZNF468, CCDC24, C1orf122, USP1, NUCB1, B4GALT7, SERINC2, RAB3IL1, RBM33, GPR143, GPAM, POLK, TMEM219, ZFY, ENPP4, MAD2L1, PLXNA4, SLC25A18

Column: uxad037_suppl_supplementary_table_s1a.pdf-274-LOC650534
Caption: the pSS group compared with the control group, which are shown in Fig. 1A, **Supplementary Table S1**  Click here for additional data file
Genes (29): ZCCHC24, RAB9B, SMTN, ARHGEF3, LOC102724197, GIMAP6, KIR2DL4, CCL24, OR8U9, IFNA4, IFI27L2, MED13L, GARNL3, TMEM259, NPY1R, CEP104, SPOPL, FAM149B1, DDHD1, TAS2R7, ZNF571, CEP126, WASHC5, VRK3, MTFP1, CSMD2, PPP1R21, CALM3, TSPO2

Column: uxad037_suppl_supplementary_table_s1a.pdf-275-NRG4
Caption: the pSS group compared with the control group, which are shown in Fig. 1A, **Supplementary Table S1**  Click here for additional data file
Genes (26): BBS2, EZH1, CTSK, ALG13, TXLNB, DRD3, CENPT, ZHX1, CHN2, TMEM179, PARP8, COLGALT1, NEIL1, INSL6, SELENOW, AIFM1, FOXD4L3, SLC41A3, ZNF484, TRIM13, EPHX1, KBTBD4, SLC30A6, GRAP2, REG1B, MCF2L2

Column: uxad037_suppl_supplementary_table_s1a.pdf-276-LOC650744
Caption: the pSS group compared with the control group, which are shown in Fig. 1A, **Supplementary Table S1**  Click here for additional data file
Genes (22): OSBPL9, AP5M1, CPN2, CDC25B, SHLD1, DNAJC5, ZNF174, NUP188, SYPL1, EREG, TCF3, RNF5, REPS1, SLC24A3, TLR9, PTRH1, REG3G, C1QTNF9, KLRB1, ATAD5, GPR37, RGS5

Column: uxad037_suppl_supplementary_table_s1a.pdf-278-GPKOW
Caption: the pSS group compared with the control group, which are shown in Fig. 1A, **Supplementary Table S1**  Click here for additional data file
Genes (22): TRIM7, RNFT2, PLEKHO1, BEND5, LCN8, SIPA1L3, GOLGA1, NAA35, CHI3L2, ACTL6A, TXNDC15, LCMT1, ERP27, XCL1, OR5M11, RO60, MATN1, OR10G8, PTPRZ1, NCKAP1L, OSBPL7, SPP1

Column: uxad037_suppl_supplementary_table_s1a.pdf-280-RPL7L1
Caption: the pSS group compared with the control group, which are shown in Fig. 1A, **Supplementary Table S1**  Click here for additional data file
Genes (26): PRR5, FKBP10, TTC14, OR1I1, PYCR3, LRRTM1, SALL1, CCNG2, CD300A, ECM1, ADK, SLC35G5, CYBRD1, AKAP12, LRCH1, IPO5, BMF, TPP1, ADGRA3, CCDC112, WAS, CASKIN1, MAP3K1, ALX4, COA8, HYCC2

Column: uxad037_suppl_supplementary_table_s1a.pdf-281-LOC100190986
Caption: the pSS group compared with the control group, which are shown in Fig. 1A, **Supplementary Table S1**  Click here for additional data file
Genes (24): SNRPA1, ITLN1, ABCC2, PLCB3, SPP2, RGS9, RGS22, KERA, ACVR1, CKMT1A, CSRNP3, CEP135, ALOX5AP, COL11A2, C11orf21, PRPSAP1, LACRT, ANKLE2, PCDHB7, TGFBI, EHD4, GSDMA, TAS2R9, PRR15

Column: uxad037_suppl_supplementary_table_s1a.pdf-282-GRIN3B
Caption: the pSS group compared with the control group, which are shown in Fig. 1A, **Supplementary Table S1**  Click here for additional data file
Genes (30): ERFE, F11R, USP24, OR6K3, UBE2J1, FUNDC1, ISM2, OR10A6, CCDC13, LGALS3, TBC1D16, LETMD1, CNPY3, FERMT3, MS4A13, STX18, SCN3A, DMRT3, ZFP41, DBN1, XPR1, OR8D4, CTLA4, H1-8, HSFY1, GBE1, COL7A1, CAP2, SLA, DNAJC21

Column: uxad037_suppl_supplementary_table_s1a.pdf-283-ANXA8
Caption: the pSS group compared with the control group, which are shown in Fig. 1A, **Supplementary Table S1**  Click here for additional data file
Genes (23): RPS6KA4, ST18, DNAJC27, PTRH2, KRTAP4-5, APOOL, NDUFAF3, MRM3, UGT2A3, BTBD2, EZR, ZC3H11A, ADO, STBD1, GLCE, IGIP, PTPRQ, PRR13, MTFR1, CDC14A, H2BC11, NUDT16, TULP4

Column: uxad037_suppl_supplementary_table_s1a.pdf-284-ATPBD3
Caption: the pSS group compared with the control group, which are shown in Fig. 1A, **Supplementary Table S1**  Click here for additional data file
Genes (25): FKBP6, SDR39U1, HSBP1, CNTF, ZSWIM4, PTPN11, POLG, ANGPTL7, SNX29, UAP1L1, OR1S1, CNTN6, ARF3, MTCL3, BLID, SMARCAL1, OSTC, TANGO2, OR7A17, TRAPPC8, GABRG2, EFCAB7, CXXC1, CAST, MTBP

Column: uxad037_suppl_supplementary_table_s1a.pdf-285-DDX24
Caption: the pSS group compared with the control group, which are shown in Fig. 1A, **Supplementary Table S1**  Click here for additional data file
Genes (24): RPS10, SIX4, ZNF133, LRGUK, PTPRU, PHTF1, RNF180, OR51Q1, SPINK8, ZNF688, SPANXA2, CT55, ADAP1, GPHRB, TMEM59L, SF3B6, TC2N, GRK2, COG7, RFX1, TPSAB1, ZNF408, ZNF610, KCNA5

Column: uxad037_suppl_supplementary_table_s1a.pdf-286-GATS
Caption: the pSS group compared with the control group, which are shown in Fig. 1A, **Supplementary Table S1**  Click here for additional data file
Genes (23): OCA2, ZNF827, NLGN2, VSIG4, MFAP3L, FZD5, EYA3, EVPL, ZCWPW2, ZFPM2, GBA3, SERPINA12, UVSSA, DENND4B, GPR34, SENP6, DTD2, ARHGAP35, MAP3K12, PLEKHG2, SCLY, KIF14, SULF2

Column: uxad037_suppl_supplementary_table_s1a.pdf-288-LOC643811
Caption: the pSS group compared with the control group, which are shown in Fig. 1A, **Supplementary Table S1**  Click here for additional data file
Genes (31): SYMPK, CSN2, SPECC1, SLC12A3, MRPS6, IGFBPL1, MALT1, PTGR3, OR4D1, ITPR3, NKX1-2, DCBLD1, H1-3, ADM2, PYY, ECSIT, CADPS2, CEBPD, ZNF385D, ZRANB3, PSPC1, FHIP2A, KRTAP19-5, SLPI, TAF11, RBM33, TM2D3, OR2T34, APPL2, PPOX, CAPN11

Column: uxad037_suppl_supplementary_table_s1a.pdf-289-OR10S1
Caption: the pSS group compared with the control group, which are shown in Fig. 1A, **Supplementary Table S1**  Click here for additional data file
Genes (24): SERINC1, SUSD5, FRRS1L, IPMK, NDFIP1, SLC35D3, PLEKHA5, PRSS2, GNG10, NOC4L, NSA2, TYK2, CSPP1, ADGRV1, LRATD2, SOX4, TDRD3, ANKRD17, PKD1L1, BCL3, PROSER2, NAT9, JUND, ATP6V0D2
